Paper: PMC9949688
Source: Rummagene, which extracts columns of genes from supplementary tables. Genes are given as human symbols even where the study used another organism, and not in the table's order.

Column: 41416_2023_2197_MOESM2_ESM.docx-3-Source_protein_1
Caption: HLA class I allotype for 99.93% of individuals within the world’s population (Supplementary Fig. **1A**)  Supplementary Figures and Tables
Genes (33): PKP1 DYNC1H1 HTRA1 CREB3L1 SPARC KRT17 NCAPG2 PIGP COL12A1 ERLIN2 BAZ1B LRRC8A FN1 COXFA4L2 PLA2G7 COL6A3 JSRP1 BICC1 COL17A1 KIAA0586 DSG3 PHLDA1 LAMC2 MYO1B RAI14 PCNX3 KRT15 MMP11 PAK6 ANO1 BRWD3 POSTN MYO1G
